Paper: PMC4779576
Gene lists read by software from the paper's tables and supplementary files (Rummagene). Names were converted to human gene symbols, whatever the organism studied; row order is not kept.

Column: 40164_2016_37_MOESM2_ESM.xlsx-Sheet1-Unnamed_1
Caption: paired-end RNA-sequencing at the Norwegian Sequencing Centre, Oslo University Hospital (http://www.sequencing.uio.no/) as described elsewhere [**2**]  Additional file 2: Table S1. Fusion transcripts detected using FusionCatcher
Genes (99): ACCS, ACTB, ALOX5AP, ANAPC15, ARHGAP11A, ARHGAP25, ARNT, BPI, C5AR2, CDK19, CDK2, CHST12, CLEC12A, COQ8B, CRK, CTBS, CTSS, DDOST, DDX5, DHX40, DPY19L2, E2F1, EAF2, EEF1AKMT2, ELAVL1, FAM117A, FCER1G, FCGRT, FES, FHL3, GALNS, GPBP1L1, GPR141, GRK6, GUCY2C, GUK1, HCK, HERC3, HNRNPA2B1, IL17RA, IL40, ING4, ITGB2, KCTD7, KMT2A, LAMP2, LRP10, LSP1, LYZ, MAEA, MAGIX, MAPK7, MAPKAPK5, MBP, MICALL1, MPV17, MSL1, MTG1, NIBAN3, NKG7, NOP9, NPL, NRL, OAZ1, ORMDL3, OSBPL2, P2RX1, PARL, PDCD7, PLEKHM1, PPP1R16A, PPP1R21, PPP6R2, PROK2, PTBP1, PTPN22, QTGAL, RAB5B, RNF123, RPL38, S1PR4, SLC16A3, SLC49A3, SMDT1, SMG1, TINF2, TIRAP, TKT, TRAK2, TREML2, UVSSA, VAMP1, VIPAS39, VPS45, YWHAZ, ZEB2, ZNF451, ZNF525, ZNF761

Column: 40164_2016_37_MOESM2_ESM.xlsx-Sheet1-Unnamed_2
Genes (94): ACRBP, ADI1, ADRM1, APRT, ARF1, ARHGAP27, ARHGEF18, ARL6IP1, ATP5ME, AZIN1, BAG2, CAMKK1, CASC3, CCDC17, COLGALT1, CTBP1, CTSK, CXCL17, CXCR4, DCPS, DHX34, DHX40, DHX9, DPY19L2, EIF4E3, ELL, ETFB, EXT2, FAM53B, FLACC1, GNG5, GPT, GSDMB, HERC2, HORMAD1, IL6R, KBTBD11, KCTD7, KLF16, LAMTOR1, LILRB1, LTB4R, LYZ, MAEA, MAN2A2, MAP6D1, METRNL, MNDA, NCLN, NECAB3, NEDD8, NME8, NOXRED1, NUMBL, OR6K3, P4HB, PLBD1, PLEKHO1, PLP2, POLG2, POLR2F, PRR7, PTGR3, RAB5B, RCN3, REM2, RNF112, RNF126, RSBN1, S100A8, S100A9, SCG5, SCO2, SF3A3, SLC15A2, SLC35B1, SNRNP200, SPN, STON1, SUMO3, SUOX, SYNGR2, TAS2R5, TIMM44, TM9SF4, TNNT3, TOMM40L, TTYH2, UBAP1L, UCN, YWHAE, ZBTB35, ZNF525, ZNF761

Column: 40164_2016_37_MOESM2_ESM.xlsx-Sheet1-Unnamed_11
Genes (98): ACCS, ACTB, ALOX5AP, ANAPC15, ARHGAP11A, ARHGAP25, ARNT, BPI, C5AR2, CDK19, CDK2, CHST12, CLEC12A, COQ8B, CRK, CTBS, CTSS, DDOST, DDX5, DHX40, DPY19L2, E2F1, EAF2, EEF1AKMT2, ELAVL1, FAM117A, FCER1G, FCGRT, FES, FHL3, GALNS, GPBP1L1, GPR141, GRK6, GUCY2C, GUK1, HCK, HERC3, HNRNPA2B1, IL17RA, IL40, ING4, ITGB2, KCTD7, KMT2A, LAMP2, LRP10, LSP1, LYZ, MAEA, MAPK7, MAPKAPK5, MBP, MICALL1, MPV17, MSL1, MTG1, NIBAN3, NKG7, NOP9, NPL, NRL, OAZ1, ORMDL3, OSBPL2, P2RX1, PARL, PDCD7, PLEKHM1, PPP1R16A, PPP1R21, PPP6R2, PROK2, PTBP1, PTPN22, QTGAL, RAB5B, RNF123, RPL38, S1PR4, SLC16A3, SLC49A3, SMDT1, SMG1, TINF2, TIRAP, TKT, TRAK2, TREML2, UVSSA, VAMP1, VIPAS39, VPS45, YWHAZ, ZEB2, ZNF451, ZNF525, ZNF761

Column: 40164_2016_37_MOESM2_ESM.xlsx-Sheet1-Unnamed_12
Genes (94): ACRBP, ADI1, ADRM1, APRT, ARF1, ARHGAP27, ARHGEF18, ARL6IP1, ATP5ME, AZIN1, BAG2, CAMKK1, CASC3, CCDC17, COLGALT1, CTBP1, CTSK, CXCL17, CXCR4, DCPS, DHX34, DHX40, DHX9, DPY19L2, EIF4E3, ELL, ETFB, EXT2, FAM53B, FLACC1, GNG5, GPT, GSDMB, HERC2, HORMAD1, IL6R, KBTBD11, KCTD7, KLF16, LAMTOR1, LILRB1, LTB4R, LYZ, MAEA, MAN2A2, MAP6D1, METRNL, MNDA, NCLN, NECAB3, NEDD8, NME8, NOXRED1, NUMBL, OR6K3, P4HB, PLBD1, PLEKHO1, PLP2, POLG2, POLR2F, PRR7, PTGR3, RAB5B, RCN3, REM2, RNF112, RNF126, RSBN1, S100A8, S100A9, SCART1, SCG5, SF3A3, SLC15A2, SLC35B1, SNRNP200, SPN, STON1, SUMO3, SUOX, SYNGR2, TAS2R5, TIMM44, TM9SF4, TNNT3, TOMM40L, TTYH2, UBAP1L, UCN, YWHAE, ZBTB35, ZNF525, ZNF761
